Paper: PMC11008748
Gene lists read by software from the paper's tables and supplementary files (Rummagene). Names were converted to human gene symbols, whatever the organism studied; row order is not kept.

Column: iovs-65-4-24_s007.xlsx-Flagged_genes-Top_100_flagged_genes_by_MAFTOOLS
Genes (100): XIRP2, DNAH1, FBN3, VPS13B, COL6A3, DNAH8, FREM2, UTRN, DST, DNAH10, FAT3, MDN1, COL7A1, OBSCN, PLEC, PKD1L1, LAMA2, UBR4, LRP2, ABCA13, SYNE2, MKI67, DNAH7, CSMD1, LAMA1, SRRM2, RP1L1, MACF1, PCLO, MYOM2, ALMS1, PCNT, PDE4DIP, VPS13C, DNAH11, KMT2D, RYR3, FAT4, PKHD1, MUC16, DYNC2H1, HSPG2, AHNAK, CMYA5, SYNE1, FLG, DNAH5, KMT2C, FAT2, LAMA3, FCGBP, ZFHX3, LRP1, TTN, VPS13D, USH2A, APOB, FRAS1, PKHD1L1, STAB2, ABCA4, HMCN1, HRNR, ZAN, SPTBN5, PKD1, TEP1, LAMA5, EPPK1, BSN, CELSR1, ANK3, CUBN, TG, DNAH3, CDH23, MYO15A, ASPM, FAT1, HERC2, AHNAK2, RYR1, TACC2, MUC17, MUC5B, VWF, DNAH17, STAB1, MUC2, LRP1B, ADGRV1, NEB, DNAH9, SACS, BRCA2, ABCA7, RNF213, HELZ2, DNAH2, AKAP13

Column: iovs-65-4-24_s007.xlsx-Top_25_mutant_genes-Mutant_genes
Genes (2105): NAALADL2, DDX54, GSDMD, TBX5, CEP112, MYOCD, ITPR1, LRRK2, AKAP12, MS4A6E, PLEKHA4, HNRNPL, CRACDL, CLUH, ANKRD11, GRIK5, NRXN1, PDZD7, PLXNB2, SPINT1, OR6C1, NWD1, MAD1L1, PCDHGB6, CDC42BPA, SV2C, SACS, PLPPR4, NYX, COL9A2, NR4A1, SPATA31E1, CBX2, FAM47C, PKHD1, LRRC71, LRP1, LAMA4, ADAMTS18, BRME1, ROS1, CEP170B, DENND3, SLC4A2, RGSL1, NOBOX, PREX2, SEZ6L, LRRC7, SLC4A1, NOD2, TNFRSF21, ATN1, TBC1D2B, TNS2, NSUN3, INPP5D, TRIM66, ARHGAP30, WNK4, MUC1, HCN1, NPHP4, OR1F1, CCDC86, SLC3A1, ZC3H3, OR1L3, JPH2, PCDHGA4, OR52N4, TSHZ2, ATXN2, SLCO1C1, EPN2, ARHGEF10L, ERCC6, IVL, TRIO, RYR1, HCFC1, ATP1A2, QRICH2, GON4L, SNED1, NRG2, HOXD8, TMEM132D, SLCO5A1, MTCL3, FCRL4, CELSR2, KCNMA1, TMCC2, PRLR, CD1A, GAA, MYOM2, TNR, ARHGAP31, MACF1, SUN1, SPTA1, HS6ST3, SYTL2, MYRIP, PEX5, CFAP65, TRPS1, FGFR4, UNC13D, GNAS, PDYN, USP36, PLEKHG4B, ZNF347, GRIA1, EML5, ADAMTSL3, TTN, EPHA10, OR52E6, SLC12A7, RTL1, RXRA, CEP192, RPTN, DZIP1L, LTBP4, SLC27A1, MYT1, PTPN7, OTOF, BTBD8, MYH11, SI, CDH9, ADAMTS19, FBXO40, FLT4, SYT7, LAIR1, SLX4, SLC4A11, SLC22A10, LMOD1, RPRD2, OR11L1, NTNG1, FHIP1B, CRX, MAPK15, SLFN11, CAPN8, ARHGEF18, HIC1, KCNA4, MEP1A, ZNF607, SEZ6, ZNF106, ADGRA1, ZNF70, COL22A1, CCKBR, THSD7A, KCNH3, SIGLEC1, CUX1, ABLIM3, SFI1, ANPEP, PLEKHG2, SETX, KCNB2, PCNX1, DSPP, SCARF2, FAT1, LRGUK, PALD1, TNN, NPAP1, TRPM4, MYH2, BCL11B, RHBDF2, CACNA2D4, KCNQ1, ZNF534, PCDHA9, TAF1L, NLGN2, TUBAL3, DSP, SLC45A1, MAGEC1, PROX1, RGL3, ZSCAN4, TTLL11, SYNE3, UNC5C, TANC1, GFPT2, C7, GLDC, MAST4, FYB1, SLITRK5, BCAN, CCDC88C, ZNF835, TBC1D30, ARFGEF1, SLC12A1, TMEM94, COL2A1, BMP5, TSPAN32, EXOC7, CECR2, CDH10, SCN4A, TSHZ1, FIGN, OR2F1, ARHGAP39, SPAG17, GRM8, ECE2, GTF2IRD1, TEKT2, ZNF544, FER1L6, ANKS1A, APBA3, SUSD2, MYO1A, NLRP3, ACIN1, PSD, RAD54L2, SIGLEC12, ZNF318, POM121L2, YLPM1, TTBK2, MUC7, PTPRS, LOXHD1, DENND1A, TERT, MYLK, OC90, KMT2A, BPIFB1, COL6A6, OR5B2, MARCO, ATAD3C, EGFLAM, MAN2C1, SOX8, ARHGAP40, PCDH9, ZNF418, WSCD2, VWCE, GPRC5A, MS4A12, CNTN5, KCNH6, SIGLEC5, OR5C1, CRTC3, DMKN, GRIN3A, APC, TAL1, TP53BP1, KIF7, PCDHGB5, CDH11, PER2, ITGA11, KCND2, DLG2, MIDN, SORBS3, DSEL, DNAH5, ZBTB4, OR2AP1, CSMD2, MRTFB, DOCK7, IMPG2, PRTG, MELTF, GAREM2, ROBO4, RBBP8NL, PRR14L, AHNAK2, PCF11, PTPRM, NLGN1, MYF6, GABRD, PAK5, COL9A3, MAN2B2, RABL6, ITGB3, UBQLNL, NWD2, LGSN, NCAN, CNTNAP4, STXBP5, ADAMTSL1, NEUROD1, SPATA16, CDK15, ARHGEF15, CDH20, CRACR2B, TRMT9B, CBY2, SLC4A3, FLNB, POMT1, WHRN, TBC1D9B, NRK, MUC5B, MAST2, FAM47B, SLC7A2, MAP1B, DYNC2H1, RASGRP4, APC2, LTBP2, AVPR1B, ALKBH2, SLC9A3, ADGB, ATG2A, PAPOLB, LAMA2, CPN2, AP4B1, ZSWIM8, FBXO30, DNAI2, IMPG1, THSD4, ATP11A, ZNF135, CTC1, DOCK2, CDH8, PKD1L3, DNAH9, F13A1, CYP4F8, LRRC36, BLM, RECQL5, PKN3, PLXNA4, SLIT2, CARD6, HFM1, WSCD1, NEXMIF, BRCA1, KCNK9, ZNF512B, SPHKAP, FSTL5, MYO3B, NTRK3, KCNQ3, MDGA2, MCHR2, PTPRF, EML2, DDC, PDHA2, HAP1, ANKRD34C, FAT2, NUDT18, DISP3, NOTCH4, LRP1B, CD163, EIF2AK4, PRDM1, FLNC, PREX1, CDC42BPG, OR7D2, BNIP5, ADAMTS20, PLEKHG5, CNTN6, CLCN1, TAGAP, CTCFL, VPS13C, TTC34, PIK3CG, GRIN2A, C16orf96, PASK, TP63, TENM2, LMOD3, TRPA1, COL8A2, WNK1, IQSEC3, THBS2, ADCK5, SEPTIN9, TRPM1, A4GNT, ZNF786, GLIS3, COL7A1, MYRF, ZC3H4, ATP7B, ZNF423, DLGAP4, PDZD2, CFAP46, JAG2, PCDHA12, PDZD8, MICAL3, SIGLEC6, OR52K2, IDUA, STARD9, ADAM33, CHRNA4, SMTN, CASR, CSMD1, CRB2, SLFN12L, ADGRF5, ZC3H18, ZFPM2, SYNM, EFCAB5, FNDC7, NYAP2, EGF, ADCY2, CD1C, BCR, PRPF8, MMP7, LINGO1, TMC2, MTCL2, DSG4, RSPH6A, PCDHGA1, ITIH6, GPR153, CLSPN, FBN1, IFT122, GRM4, FOXN4, LGR6, HERC1, XIRP1, BAIAP3, SCUBE1, ASPM, UNC79, PHLPP1, PXDN, TGFBR2, ITPRID1, LILRB4, PAPLN, PLEKHG1, ZNF438, PSD4, CASS4, DPYSL5, ATP13A5, SNX20, MBD5, PEAR1, CPA2, CROCC, SRCIN1, FUT9, KDM4B, CD101, ZNF354A, PKD1L2, RBP3, DACT2, PEG10, EPHB6, RBMXL3, DCAF4L2, ANO1, NEB, MAP4, XIRP2, MEF2B, PCDH17, ZFPM1, ASXL3, PTPRH, CNTNAP5, CACNA1H, SPTB, PHRF1, MDN1, FSCB, C6orf118, ADAM12, MYH14, SALL1, ANO2, IFT172, MTMR4, LRRC4C, ARMC5, GARIN3, COL4A2, CACNA1C, ZNF264, ACSM5, ACD, MYO16, LATS2, APBA1, CMYA5, CAMTA2, MYH8, GPR158, TULP2, SH3TC1, MROH5, NDOR1, F5, DOT1L, HRG, COL16A1, IGSF10, SIDT2, MED13L, FAP, EPB41L1, AXIN1, GREB1L, CPLANE1, ATP10A, MROH7, OR52L1, KIAA1210, NCOA6, ZNF541, NEU2, SLC38A10, VKORC1, PLPPR3, USP42, PCDHA6, ZIM3, KRI1, GABRG2, MEGF6, GPR78, FLT1, ELOA2, F11, ACAN, OR51I1, ACTN3, USH2A, AKAP6, ADAMTS6, CGREF1, PLXNA1, EHBP1L1, ELAPOR2, PIEZO1, ANKRD31, OCSTAMP, ABCB8, EPHB4, GLP1R, RP1L1, HERC2, PROSER2, SETD1A, PRR23A, ZFP64, NRXN3, FREM1, SCNN1D, CARD10, COL4A1, RNF212, SLC22A9, TRPM3, CD163L1, KDM6B, ARAP1, TSC2, CACNA1E, SLC16A12, PRG4, TNRC6B, TECPR1, STXBP2, DLGAP1, COL6A2, TFAP2E, NBAS, BEND3, NETO1, TIMELESS, PML, KLHL1, SAMD4A, CNGB1, PTPRT, IL7R, PIEZO2, CREBBP, ACTRT2, MAGI2, LLGL2, BAZ2A, LAMB1, DSG2, PLOD1, DONSON, SFSWAP, PALLD, ITIH2, CNGB3, TCF20, SZT2, DAPK2, TGM6, GRIK2, POLQ, DLG5, BMP1, SYNPO, SLC26A1, ABCC8, SPOCD1, DVL1, TOR1AIP2, EDC4, CDH23, PTX4, SNAPC4, OLFML2B, COL1A2, MORN1, SLC4A8, ZNF783, PCDH15, IGSF1, COL11A1, SPEG, PIK3R5, NYNRIN, SMCHD1, INO80, NEFH, CR2, OTOP3, DACT1, RXFP3, DPP10, PTPRB, ZNF518A, SH3BP2, NUP214, ACACB, SBSN, MPO, ADCY9, SYDE2, FSHR, DOCK3, ABCG8, ABCA7, SPDYC, GUCY1A1, MN1, ZBBX, HK2, CPT1A, RET, FAM186A, CFAP61, PAX1, ITGA7, MAP1A, AMER3, ANK2, FMN1, KATNIP, SH3BP1, INTS1, TULP4, ADGRB3, FBXL7, KIF21B, CATSPERT, SHISA6, OSGIN1, PLXND1, ARHGEF1, SETBP1, RFX4, DNMBP, DCHS2, CHD5, UBR4, MYEF2, DENND2A, RBM20, KSR2, IRS2, OR2G3, PLEKHG6, RREB1, ZAN, TRIM3, NFASC, DLC1, ZNF221, IRGC, CC2D1A, TRPM6, NECTIN3, FAM135B, VCAN, NBEAL2, OR8K1, AMBN, EXPH5, DPP6, FRY, PTCHD4, MAST1, UROC1, PARP15, PCARE, TASOR2, B4GALNT4, HS3ST4, PCDHGB3, MROH2B, KIFC2, MEFV, TEX14, THAP4, MCM3, ATP13A1, SLC8A3, RUBCN, PCDHB3, ADAMTS16, SHANK1, TIE1, PHACTR3, MATN4, EPHA5, HIPK2, PRF1, MYO3A, MYH7B, TKTL2, OR10H4, HCN4, NAV2, NLRP4, TNS3, WNK2, PRR23B, RPTOR, APBA2, RIMS2, TPCN1, ADRA1D, KCNJ12, TTI1, NALCN, SLCO4A1, PCDH12, ZNF560, FCRL6, COL6A5, ARHGAP25, EFCAB12, NADSYN1, ITGA3, KHDRBS3, SRGAP1, GREB1, ABI3BP, PLXNA3, ABCA8, WDR86, CEACAM5, GARIN5B, KRT32, MYO1F, SLC13A2, SAMD14, CUX2, LRRK1, KIF1C, ZNF804B, MGAT5B, CDH26, NCR3LG1, KCNG2, HGFAC, APOB, TRIOBP, CCDC80, MMP24, CYP4F3, PLCH2, MAP1S, GPRIN3, SLC26A9, CYP2C19, C10orf90, AGRN, RAI1, ELL, NDST4, TLE6, KLHDC4, PCNX2, IRAG1, FILIP1, HECW1, LAMB2, SMAD9, PRR14, EVC, ULK1, KALRN, ZDBF2, NMUR1, RAB44, ATXN1, NEFM, KCNK10, CCDC158, SORCS1, FAM124B, KY, MTUS1, COL4A3, ZNF142, BCORL1, BRINP3, EPHA7, NLRC5, LRP3, FHOD1, TRIM42, PEX5L, COL6A1, DNAH12, RSKR, ZBED4, SCN1A, CACNA1S, DDX31, RGS12, LIFR, EXOC3L1, ATP2C2, PRSS35, AFF2, TRPM5, PLXNC1, CDC42BPB, MS4A2, GRAMD1B, ADAMTS2, ACAP3, THOP1, UBXN6, SEMA6C, USF3, NCOR1, COL24A1, STXBP5L, PIK3AP1, DOCK6, P3H3, ELFN2, DBF4B, PRAG1, WDR87, COL4A5, TTC28, COL9A1, SLIT3, LRRC43, CCDC33, SBNO2, SEMA6D, DENND1C, MICALL2, FCHO1, FCRL5, MED12, RERE, IGSF9B, TXNDC11, SCRIB, TUBGCP6, LAG3, IRS1, GPR162, ARMC12, PATJ, KIF26B, STAB2, ATP2A3, GABRB1, MASP2, SEMA6B, MAGI1, TEP1, KCNA10, XRN2, FRAS1, CD93, FREM2, ESPNL, TG, HIVEP3, PELP1, FSIP2, TET3, MYBPH, MOV10L1, TTBK1, ADGRB1, GIMAP8, PLCH1, CAMSAP3, ITIH3, ADGRL3, COL19A1, CDK5RAP2, ST18, GDF2, BBS9, DNMT1, BCL9, NIBAN3, GALNT9, RYR3, SCN11A, MPRIP, JAKMIP3, DENND4B, ARFGEF3, NSG2, PCDHB1, NLRP5, PTPRN2, TRRAP, PCSK4, PLCB3, PLXNB3, BCL9L, OR10S1, DCC, PDE4DIP, DTNA, ADAMTS17, TIMM50, MYCBP2, VCAM1, NR3C2, AFDN, NLRP8, CNTN2, TCHH, GLI2, GRM6, GRIN1, DAAM2, LRRC4B, CUL9, RSF1, CLIP2, FBN2, MAN2A2, CABP4, PLIN4, SFMBT2, TJP3, ARAP3, OR5L1, PPP1R13L, CPS1, CCER1, MSS51, MAS1L, TRAP1, PAPPA2, EYS, CEACAM6, ZNF266, NPAS4, OBSCN, RNF207, FGFR3, NELL1, CFAP43, SLC6A16, NEUROD4, SPATA31H1, DNAH6, MDC1, ABCB5, AK9, PRR12, L3MBTL1, VEPH1, ZNF229, DNAH1, PPRC1, SH3TC2, DIP2C, SALL4, MARVELD3, FAAP100, CABIN1, KIAA1549L, GOLGA6L2, ESPL1, PRODH2, CIC, CELSR3, EMILIN1, BCL2L12, CPAP, OR6C75, SLC17A4, HAPLN4, PCDHB5, SLC14A2, TMPRSS9, MCF2L, DMRTC2, KLHL33, SLC39A5, CPSF1, OR51I2, SALL3, TRIM58, RASGRF1, FZD9, PTCH1, CACNA1F, NLRP7, DNAH8, PTPRQ, COL27A1, PRR35, ABCG1, KRT73, LAMA3, COL25A1, ZGRF1, SLCO6A1, OR4S2, KLHL29, MYO15A, TNF, RIMBP2, TECPR2, ALMS1, SLC15A5, POM121L12, EIF4G3, ZFHX2, CTTNBP2, CUBN, EPHB1, MYLK3, RASGRP2, GRIK1, SLC22A13, TCOF1, ADCY3, CTNNA3, RECQL4, WDR90, DTL, LRP2, MMP9, MIDEAS, CYP2C9, PIGQ, LRRC15, ADAMTS13, PODN, PPP1R3A, PCLO, RFX2, FOXA3, DNAH2, NCKAP5, LILRA2, DNAH17, PMFBP1, MYO7B, GIGYF1, KIF17, SIDT1, PCDHB16, PCDHB10, CD1E, OR8A1, KIAA1614, PAPPA, ANK1, DMPK, FGFRL1, ZNF775, COL8A1, B3GNT9, SEC16A, GPR179, LCOR, WWP2, MKRN3, CRB1, PAX2, MYO5B, CRACD, PADI1, XDH, TSPYL6, CTNNA2, ADAM11, GIPC3, EIF4G1, CFAP44, ITIH5, TMEM132B, NCOR2, NUTM1, OR6Q1, MYO9A, PYROXD2, IGSF21, STAB1, NLRX1, PCDHA2, HECW2, UBQLN3, COL5A2, MAMDC4, REV3L, DYSF, MS4A14, ABCA3, ILDR2, NIBAN2, UBN1, ASXL1, WDR62, ACSM1, BDP1, PCDHGA11, ARPP21, GBA3, IL16, AFF3, CATSPERD, PCNT, ARID1B, ARFGEF2, ZNF862, ADAMTS5, USH1C, SLC22A31, DIP2A, CEP350, TENM1, COL3A1, MYOM3, OSBPL5, LYST, MAP3K13, OR4D10, ZNF341, XRN1, MCF2L2, CFAP54, NRBP2, ARHGAP8, FAT3, SORBS2, ARVCF, RBFOX1, MLIP, KCNK6, NYAP1, LRRTM4, CHGB, SLC8A1, PRRC2B, PCNX3, MYBPC2, NID1, TNXB, SCN10A, SLIT1, FBXW12, SEC14L5, LAMC3, FBRS, DST, LRTM3, AQP6, GRM1, COL15A1, KCNN1, RHPN1, RGS7, PLXNB1, TTLL2, MISP, GRM7, TMEM175, EVC2, AIRE, ARHGAP32, DEDD2, CDHR5, RIPOR3, NTRK1, TMEM132C, CSGALNACT1, KIAA1549, FMN2, MCL1, HYDIN, RIN2, PRX, ATP8B4, MED12L, TLR10, CFAP74, MYO18B, CDH18, DNHD1, ITGBL1, FKBP10, CYP4F22, MUC16, RLF, PTPRC, CRYBG3, CBX6, ASCL4, PXDNL, SLC5A4, UBE3B, C1QTNF2, SLC22A6, KIF1B, LMTK2, TCHHL1, CELSR1, ZNF407, BOD1L1, ZNF74, ATP8B2, BCOR, AHDC1, ORC1, TNK2, CAPN5, ANKRD17, SCN5A, TMEM222, COL12A1, TENM3, AOX1, PCDHGA7, DLL3, CDHR1, TSKS, IGFN1, PCDHGA12, LAMA5, HRC, LRBA, CASKIN1, NLRP11, SVEP1, RPL28, SLC6A18, NHSL1, RELN, ZNF582, PCDHB8, SPTBN5, GABRB3, IDO1, KMT2D, BIRC6, ABCA13, PCDHA1, NOTCH1, DHX37, PCDHB12, KCNH2, KIAA1755, PCDHGA3, ATP1A4, SCN7A, CASKIN2, CILP2, TICAM1, INSRR, DMXL2, MGA, KRT72, KRABD3, FBN3, DIDO1, CENPO, SIPA1L2, ALDH1A2, EPB41L3, FLG2, LCT, PRDM16, PTPRN, GRID2IP, OR6F1, MUC2, ADAM19, CDKN2A, ATP8B3, ZZEF1, NES, ANKUB1, ANO4, UNC13C, CARD9, SOX5, CAMTA1, AARS2, ITGA8, PTPRU, SCARF1, DEPDC5, PRKDC, SRRM2, FPGT-TNNI3K, CAND2, ALPK3, CILP, SAMD9, DISP1, CDH7, ZFR2, MNMIP1, PPP3R2, PCDHA11, REXO1, KANK4, SCN2A, DLGAP2, SEMA3E, PLCXD3, ZFHX3, AACS, STON1-GTF2A1L, DRC7, KIAA1217, KLHL34, RYR2, TDRD6, HECTD4, PLEC, PHLDB1, MAGEL2, MAP3K11, RC3H1, RPS6KA2, BLTP1, NOTCH3, GCN1, PDE4A, ACTN2, ADCY7, SPRED2, PRR30, TACC2, ADAMTS12, SIGLEC10, ZNF236, AKAP13, PCDHGA6, WDR72, KLHDC7A, ZNF865, FBRSL1, PRR23C, SHC2, BSG, PPP1R9A, NFATC2, WDFY4, JPH3, LRFN2, CYP4F11, TTLL6, PPP1R21, MAPK8IP2, MAN1B1, VPS35L, AOC3, ZNF469, ZSCAN20, PLCB2, MYH13, PRKCZ, PLEKHN1, MAP3K10, KIF1A, CASZ1, SLC2A7, FHAD1, ADGRB2, ATP12A, KMT2C, PPIP5K2, FAM13C, NACAD, GABBR2, PLD2, OR6Y1, BAHD1, KIAA0408, BNC2, MUC6, MEGF10, JCAD, PHLDB2, KCNG4, ARHGEF11, HDGFL2, PRRC2C, BEND4, C2orf78, AGBL1, EPHA1, PCDHB4, PEAK1, HDAC9, WDFY3, USP24, SLC6A3, ABCA9, CCDC166, CCDC39, SPPL2C, SOX30, SIPA1L3, BCLAF1, BICRA, HHIP, ANHX, CCDC141, MYPN, TPRX1, ARHGEF17, C6orf132, IGDCC4, PCDHA4, ERICH3, HPN, TYK2, CNNM1, TARBP1, ANK3, PCDHGA5, TNC, CHD7, TBXA2R, TPO, MKI67, NAV3, OPRM1, SHANK2, CPAMD8, DAXX, HTR1A, DCDC1, COBL, TMCO4, TAOK2, MTUS2, ZNF292, SDK2, C2, SGSM1, EPHA6, TMEM108, KCNK18, FCRL2, NID2, SLC2A5, FAT4, PCDHGB1, SPTBN4, CRMP1, CHRM3, B4GALNT2, EPHA8, LRRC74A, ABCC6, APOBR, PITPNM2, UMODL1, NLRP2, RTN1, NOS3, PRRT4, TRIP4, DCLK1, ADAM18, DAG1, TIAM1, TAS1R1, PIK3C2B, HCFC2, SEMA5A, GPRIN1, ENAM, ADAMTS10, OTOG, TBX18, GRIN2B, SPN, TBX2, CNGA3, RGS22, STK11IP, PCDHGA8, PODXL, ENPP2, VWA3A, TECTA, NAGPA, DNAH7, KCNB1, PTCH2, PRDM15, ADCY10, CCDC57, TNRC18, OPLAH, PKHD1L1, MMRN2, MAPT, GRM5, KDF1, TRANK1, SACK1H, DNAH10, GRK1, NKD1, RTL9, NAV1, ATP4A, CRP, FCGBP, WDR81, MMP19, NINL, PTK7, CSF3R, TNFRSF11A, KIF2B, PTPRZ1, NKD2, SLITRK3, HMCN1, OR9I1, PZP, PKD1L1, HIVEP2, ABCB11, SLC6A5, TEX13A, GLI1, MAP2, SETD1B, CCDC40, MUC12, ITGB4, SMG7, OR4A15, TMEM132E, ATP13A4, CACNA1G, ADGRD1, FREM3, C10orf120, SPATC1, LAMA1, AUTS2, COLEC12, CHST1, MYO10, SORBS1, ZNF804A, PPFIA4, PCDHGB2, GPRC6A, MYH6, PADI2, CLVS2, CDAN1, PLCL1, SAMD7, ADAM29, COL20A1, ADAM7, MYO15B, RASAL2, MED13, DPEP3, TEKT4, NPHS1, ZNF648, FLG, THSD7B, CNBD1, AHNAK, NFKBIE, FOXN1, CSF1R, SYNE2, TAAR5, PAM, NACA, ADGRD2, BOC, NIBAN1, ABL1, USP54, CFTR, MTCL1, KCP, ADHFE1, BRINP1, OR3A1, LRIT1, ZNF831, NRG3, ANKS1B, MYO9B, NCF2, CRACR2A, TEX15, HR, NLRP12, DCHS1, ADARB2, CHST8, HIF3A, LRP8, COL6A3, CRYBG2, OR6T1, CCDC88B, ITSN2, PEG3, ATP8A1, OR2G6, RANBP17, DSCAML1, MYH1, NUDT13, EPPK1, MICAL2, PRDM9, ECM1, PGBD1, MPEG1, LRRIQ1, PER3, MSR1, HPS4, BSN, EP300, PPFIA2, NRAP, CLEC4F, NPC1L1, HGF, NXPE2, ILDR1, SPEF2, SRCAP, TET1, TRAPPC12, NFATC1, GLP2R, ERBB4, SLC12A5, HSPG2, FAM47A, KNG1, NLRP14, LMO7, C16orf89, TOGARAM2, HMGXB3, PRUNE2, CDH15, MAP3K21, PIGR, HTT, FANCA, C19orf12, PHLDB3, KIRREL3, AOC1, PCDHGA2, ZNF667, MGAM, GLI3, FGD6, FCRL3, ZSCAN1, EP400, DQX1, ITPR3, POLR2A, VWF, COL18A1, MMRN1, RPGRIP1, PARD3, ARID1A, TDRD5, SEC14L3, PDZRN3, TDRD12, VWDE, DAO, ADCY8, KLHL32, IFT54, LAMB4, RNF40, GP6, CCDC116, CEP250, PACS2, ASTL, CYP2B6, OR8J3, PCDHA8, CAPN15, VWA5B2, MYH10, LMTK1, PCDHAC1, CSF2RB, ATP13A2, LIPE, TDRKH, HELZ, CARMIL2, DGKB, IQCH, FNDC1, MYO7A, SPEN, DNAH14, KCNH8, CSMD3, OR5J2, PLCE1, SHROOM3, ABCA2, SCAND3, HUS1B, CNOT12, MEGF8, NOTCH2, KAT6B, HRNR, SLC13A1, MYH4, TLR4, APLP1, SH3PXD2A, ZFHX4, CLEC14A, SPTBN1, DIS3L2, SLFN14, TBX15, INF2, ZEB1, KIF26A, MUC22, GRIN3B, TTLL10, USP34, DMXL1, ITGAX, ALPK2, TSPOAP1, ADH1B, IDO2, ARHGEF4, UBOX5, EHMT1, SNCAIP, KCNU1, ANO8, ZIM2, SF1, ADGRL4, LRRIQ4, KRT1, PPP1R10, ASTN1, TICRR, RGS3, SORCS3, ITIH1, FHIP1A, TYMP, CYP1A2, CACNA1A, C6, PRRC2A, OR6C2, CACNA1I, APBB2, HELZ2, CHAMP1, TNS1, CDC20B, PKDREJ, VRTN, NOL6, DENND1B, CDH6, WDR97, ABCC2, DDX60L, CIROZ, CLSTN2, KANK2, VPS13B, TP53, SEC14L1, MYOM1, TJP1, SLC7A10, ZNF154, MXRA5, OAS3, TDRD1, RIMS1, TAF1C, EGR1, ABCC12, MEGF11, RUBCNL, ANKK1, DDX51, SPINK5, COL1A1, KIF6, ADGRV1, DISP2, NEK5, GRIK3, FAM170A, OR4C15, OTOGL, OR4F15, PAK4, COL28A1, SNAI3, GAS2L2, MASP1, SOWAHA, LTN1, ARHGAP15, BRINP2, ECM2, KCNQ2, DMBT1, RTTN, TEX2, UPB1, PARP10, LIPC, MUC17, USP29, C10orf71, NLGN3, TENM4, TMEM59L, OLFML2A, DMD, MTNAP1, PPL, ZNF366, C16orf86, PTPRG, DNAH11, GRID1, FGD5, SCNN1G, HTR3A, FER1L5, SEMA5B, DLGAP3, SYNE1, MARK4, UNC80, CDK18, CR1, TONSL, RADIL, ESAM, DNAH3, ASH1L, PLXNA2, DOP1B, MAML1, KCNC4, ARHGAP33, PCDHB6, VWA5B1, ZFP28, CLPTM1, RPL10L, AGBL2, KIAA0319, TNIK, VPREB1, CARMIL3, VAV1, CTNND2, ITGA10, ASTN2, KDM5B, PKN1, TTC3, COL5A3, AMPH, LILRA4, FASN, FAM124A, KNDC1, PCDH19, DSCAM, DHX34, PCDH20, TIMD4, FOXG1, PCSK2, OR2A12, MYBBP1A, KRT79, MUC4, LAMC1, KCNA5, KMT2B, OXA1L, NLRC3, CLEC16A, PLEKHH2, NRXN2, COL11A2, SEZ6L2, KCNH7, OTOL1, AJUBA, PALM3, CHAF1A, RP1, VPS37D, CDK12, CLSTN3, DBH, EPHA2, ZSCAN18, OGDHL, KCNT1, MMEL1, CACNA1B, PLCB1, RBMXL2, SPTBN2, COL5A1, CNTNAP2, SCAPER, URB1, LILRB5, FLNA, OR4D2, ANKRD35, CEP164, PCSK5, ZSCAN10, PLD5, ALDH1L1, RNF213, PTCHD3, COBLL1, SATB2, OPRK1, ABCA4, NHSL3, LIMCH1, C8orf34, SCN9A, SDK1, VWA3B, SORCS2, RGS9, SBF2, ZNF521, ADGRG4, MYH15, GPR142, DOCK4, ANKRD24, SPEM2, ATP10B, TRPM2, MMP16, KIF4B, CDHR2, SCAF1, ANO5, ZNF48, CEP295, SPG7, CLASRP, NLRP13, TSPEAR, NTM, COL4A4, SPNS3, MPND, CHD6, ZNF536, AKNA, RGS11, POGZ, SLC60A1, KIF13B, MAPK4, FAM222A, ACCSL, ATP1A3, SSC5D, C1QTNF4

Column: iovs-65-4-24_s007.xlsx-Cancer_Driver_Genes-Gene_Symbol
Genes (568): GMPS, CSF3R, CASP8, NSD2, MDM2, CACNA1D, ESR1, DAZAP1, ZBTB16, TNFRSF14, UBE2D2, KAT6A, RUNX1, PRF1, AFF1, CD58, ARID1B, H3C2, PRR14, SOX17, SETD2, ZNF814, ZNF148, MALT1, PAK2, UBR5, PPP3CA, IDH1, USP8, TENT5C, P2RY8, USP9X, ZNF93, CEBPA, NIN, MDM4, FOXP1, MSN, NFKB2, PTPN13, IRF4, BRD4, BRCA2, STK11, VAV1, SRGAP3, KMT2D, POT1, FAT4, MYCN, RNF213, ZBTB20, FANCF, NRP1, POLE, RALGDS, BCOR, FAT1, NKTR, TAF15, CYP2C8, PLAG1, EIF3E, PTPRC, PABPC1, ZNF680, RXRA, MEF2B, PML, EXT2, MAML2, ERBB3, CDC73, SET, BTK, MAF, CBFA2T3, RPS6KA3, BAP1, RBFOX2, FOXO1, DAXX, CD79B, FAT2, PRKAR1A, STRN, B2M, MYO5A, ZNF721, FLT4, DHX9, PTCH1, ZFHX3, GRIN2A, STAT3, ZCRB1, GTF2I, NRAS, U2AF2, TRAF3, CHD4, BIRC6, MYC, CUL3, DTX1, DOT1L, NPEPPS, FBN2, LRP1B, CDK4, BCL7A, NUMA1, FOXO3, MSI2, SMAD3, LATS1, TGIF1, FN1, PRDM1, PIM1, FGFR2, RAF1, EML4, KDM5A, PTPN11, RGS7, TRIM33, AXIN2, CYSLTR2, RABEP1, APC, CTCF, FLT3, BRAF, SOX21, ARAF, LRIG3, CDX2, LTB, ARID2, NXF1, EZH2, NSD1, PTPN14, TBX3, INO80, RHPN2, ACVR1, HTRA2, TOP2A, FAS, ZEB1, PTEN, POLD1, HOXD13, RRAS2, NPM1, SMAD4, ACKR3, NUP214, LATS2, GATA2, FBXW7, TET2, ZNF208, FOXA1, AXIN1, NTRK1, EPS15, TBL1XR1, KEAP1, FGFR3, CRTC1, MET, CDK12, RASA1, ZFP36L1, BCL11B, MGA, MARK2, EPAS1, PPT2, ATM, BCL9L, SOHLH2, H4C9, SRSF2, PRKD2, PTPRD, CTNNB1, GNAI2, TCF4, FOXD4L1, ABL1, ELF4, MYD88, RAC1, BTG1, ARHGEF12, PRRX1, HOXC13, CARD11, PREX2, CREBBP, JAK3, KLF5, MED12, ZNRF3, HSPG2, SOX9, TEC, PCBP1, STIL, KIFC1, ERG, EP300, FAM135B, PDGFRA, MLLT1, FGFR4, SMAD2, NFE2L2, RET, FAM186A, TFG, USP44, TP53, GNAS, ZBTB7B, CCND3, UGT2B17, PTMA, MAP2K1, KLHL6, HSP90AB1, ENPEP, SIX1, MTOR, PMS2, NCOR1, IRF1, NOTCH1, CDH10, MYH9, CCND1, CDKN2C, PTPRB, MLLT3, NFKBIA, ASXL2, CDKN2A, SFMBT2, SEPTIN9, NCOR2, ARHGEF10, ETV4, RGPD3, ABL2, BCLAF1, RRAGC, AR, CLIP1, PRKCD, SUSD2, LZTR1, MEN1, MAP2K7, H3-3A, SOS1, HLA-B, BCR, PBRM1, NCOA2, CNOT9, MTCP1, WAS, TCIRG1, DUSP16, FANCD2, NBEA, CUX1, GNA11, MAX, HNF1A, SIRPA, BCL11A, LPP, BCL9, NT5C3A, ARHGEF10L, CIC, SMARCB1, STAT6, PSIP1, LPAR4, FGD5, KRAS, FHIT, EFTUD2, TRIM24, SMARCA1, ABI1, PLCG1, LOX, NFKBIE, RSPH10B2, ZNF521, MAP2, PEG3, IDH2, HSP90AA1, SETD1B, SH2B3, DCAF12L2, ERCC2, CYLD, FANCC, KAT6B, PTPRK, IL7R, CIITA, TRIP11, KLF4, GATA3, RBFOX1, KLHL36, MCM3AP, GNA13, MYH11, NPRL2, ZNF626, PDCD1LG2, BCL6, SDC4, NFATC2, PDE4DIP, RGL3, PPP6C, BCORL1, FLCN, CDKN1A, GATA1, EGFR, WNK2, ERCC3, LDB1, SETDB1, CNOT3, PDGFRB, PTPRT, FBXO11, RARA, BCL2, NOTCH2, SPEN, AKT3, RASA2, RAD21, ETV5, MAP3K1, WNK4, RPL10, IFNAR1, DDB2, ELN, KIT, ARID1A, SETBP1, PPM1D, ASXL1, PIK3R1, ALB, AKT1, IFNGR1, LY75-CD302, AJUBA, JAK2, IRS4, CR1, ZXDB, TFAP4, RANBP2, CARS1, HGF, KMT2C, SGK1, TCF7L2, ATG7, IKZF1, TSC2, PTPN6, HERC2, SOCS1, RBM15, TRIM49C, FGFR1, ZFX, FOXL2, KMT2B, RELA, TET1, ARHGAP35, ETV6, EPHA7, COL1A1, RECQL4, UBE2A, EHD2, ZNF780A, STAT5B, KDM5C, EGR2, BRCA1, CDH1, DNAJB1, RHOA, BMPR1A, NRK, DIS3, SATB1, CASZ1, ABCB1, ATRX, RPS3A, CPEB3, SALL4, SLC45A3, IKBKB, FOXA2, RBM38, MECOM, SUZ12, CDH11, NKX2-1, WDR45, SP140, ERBB4, MAP2K4, PCDH17, EPHA2, TSC1, PRKCB, CCDC6, KDM6A, ATR, EBF1, ID3, ALK, FANCA, WRN, KDM3B, DDX3X, TOP1, TRRAP, DICER1, ACVR2A, QKI, NF1, RAP1GDS1, XPO1, IKZF3, DCSTAMP, EPHA3, HIP1, TLL1, PCMTD1, AFF3, SMO, PLCB4, EIF1AX, DCC, PIK3CB, ATF7IP, GLI1, NRG1, STAG2, FUBP1, HNRNPA2B1, IRAK1, BRD7, ELL, RB1, HOXA11, RPL22, NEFH, CBFB, SMARCD1, ELF3, HRAS, CAMTA1, NF2, BCL2L12, U2AF1, NIPBL, RUNX1T1, DGCR8, RBM39, SIN3A, FBLN1, BMPR2, SMARCA4, ZRSR2, CMTR2, SMC1A, POU2F2, DDX6, KIF5B, SF3B1, MB21D2, PRDM2, FAT3, PDPR, NCOA1, TNC, WT1, CXCR4, ZNF165, MAPK1, IL6ST, JAK1, TGFBR2, CCR7, CBL, ESRRA, RNF6, FAM174B, CDKN1B, ARHGAP5, RIPK1, ERBB2, XPC, PARP4, POLQ, DROSHA, AMER1, HLA-A, RNF43, BCL10, TNFAIP3, SPOP, GNAQ, DNMT3A, EWSR1, BIRC3, KEL, KMT2A, CLTCL1, TP63, PPP2R1A, ADGRB1, FH, RBM10, NONO, ZNF429, ACSL3, CHD2, PIK3CA, PHF6, ING1, USP6, CHEK2, VHL, CCND2, LIFR, CLTC, KDR, CRNKL1, NTRK3
